Gene lists read by software from the paper's tables and supplementary files (Rummagene). Names were converted to human gene symbols, whatever the organism studied; row order is not kept.

Genes (8): LAMP1, MCU, MAP1LC3B, GAPDH, MFN2, HSPA9, VDAC1, PINK1
Column: 13395_2026_441_MOESM3_ESM.docx-0-Name_of_antibody

Paper: PMC13749854
